Paper: PMC5420447
Source: Rummagene, which extracts columns of genes from supplementary tables. Genes are given as human symbols even where the study used another organism, and not in the table's order.

Column: NIHMS71590-supplement-Supplementary_Material.pdf-6-FCGR3B_A
Caption: in both cohorts compared to non-IBD controls: IL6, IL1A, IL1B, and OSM (Fig. 1a, **Supplementary Table 1**)
Genes (11): CREB5, IL1RN, MNDA, CMTM2, FCGR2C, ARL11, SRGN, IL1B, SLC1A3, PHACTR1, CLEC4D

Column: NIHMS71590-supplement-Supplementary_Material.pdf-6-FPR2
Caption: in both cohorts compared to non-IBD controls: IL6, IL1A, IL1B, and OSM (Fig. 1a, **Supplementary Table 1**)
Genes (12): S100A9, BLVRA, TLR4, LCP2, LILRB2, MMP1, TNC, MMP3, MCEMP1, CCL3, PLEK, CYTL1
